Source: Rummagene, which extracts columns of genes from supplementary tables. Genes are given as human symbols even where the study used another organism, and not in the table's order.

Genes (5): ACTC1, ACTN2, AKAP9, ALG10B, ANK2
Column: mmc1.docx-0-ABCC9
Caption: times daily after discontinuation of isoproterenol. A comprehensive cardiomyopathy and channelopathy gene panel analysis (**Supplemental Table 1**)  Supplemental Table 1

Genes (5): BAG3, CACNA1C, CACNB2, CALM1, NPPA
Column: mmc1.docx-0-ATFB8
Caption: times daily after discontinuation of isoproterenol. A comprehensive cardiomyopathy and channelopathy gene panel analysis (**Supplemental Table 1**)  Supplemental Table 1

Genes (5): CRYAB, CSRP3, DES, DMD, GJA5
Column: mmc1.docx-0-CMD1Q
Caption: times daily after discontinuation of isoproterenol. A comprehensive cardiomyopathy and channelopathy gene panel analysis (**Supplemental Table 1**)  Supplemental Table 1

Genes (5): EYA4, FKTN, GATAD1, GJA5, GPD1L
Column: mmc1.docx-0-DSG2
Caption: times daily after discontinuation of isoproterenol. A comprehensive cardiomyopathy and channelopathy gene panel analysis (**Supplemental Table 1**)  Supplemental Table 1

Genes (5): KCNA5, KCND3, KCNE1, KCNE2, KCNE3
Column: mmc1.docx-0-HCN4
Caption: times daily after discontinuation of isoproterenol. A comprehensive cardiomyopathy and channelopathy gene panel analysis (**Supplemental Table 1**)  Supplemental Table 1

Genes (5): KCNJ2, KCNJ5, KCNQ1, LAMA4, LDB3
Column: mmc1.docx-0-KCNH2
Caption: times daily after discontinuation of isoproterenol. A comprehensive cardiomyopathy and channelopathy gene panel analysis (**Supplemental Table 1**)  Supplemental Table 1

Genes (5): MYBPC3, MYH6, MYH7, MYL4, MYPN
Column: mmc1.docx-0-LMNA
Caption: times daily after discontinuation of isoproterenol. A comprehensive cardiomyopathy and channelopathy gene panel analysis (**Supplemental Table 1**)  Supplemental Table 1

Genes (5): PSEN1, PSEN2, RAF1, RBM20, SCN1B
Column: mmc1.docx-0-PRDM16
Caption: times daily after discontinuation of isoproterenol. A comprehensive cardiomyopathy and channelopathy gene panel analysis (**Supplemental Table 1**)  Supplemental Table 1

Genes (5): SCN3B, SCN4B, SCN5A, SDHA, SGCD
Column: mmc1.docx-0-SCN2B
Caption: times daily after discontinuation of isoproterenol. A comprehensive cardiomyopathy and channelopathy gene panel analysis (**Supplemental Table 1**)  Supplemental Table 1

Genes (5): TNNC1, TNNI3, TNNT2, TPM1, TRPM4
Column: mmc1.docx-0-SNTA1
Caption: times daily after discontinuation of isoproterenol. A comprehensive cardiomyopathy and channelopathy gene panel analysis (**Supplemental Table 1**)  Supplemental Table 1

Paper: PMC9730027
